Source: Rummagene, which extracts columns of genes from supplementary tables. Genes are given as human symbols even where the study used another organism, and not in the table's order.

Genes (9): PPP6C, PPM1B, PPP3CA, PPM1G, PPP2CA, PPP2CB, PPP1CA, PPP1CC, PPP4C
Column: biomedicines-08-00089.nxml--Name
Caption: (Kanagawa, Japan). The median value of the detected signal intensities was adjusted to 25 (**Table 3**)  Transcriptome analysis of serine and threonine phosphatases in oligodendroglial cells. Transcriptome analysis was performed using total RNA from primary rat oligodendrocyte precursor cells. Effective values are shown in yellowPPP1CAPPP1CCPPP2CAPPP4CPPP2CBPPM1GPPP6CPPM1BPPP3CA

Paper: PMC7235839
